Paper: PMC10335795
Source: Rummagene, which extracts columns of genes from supplementary tables. Genes are given as human symbols even where the study used another organism, and not in the table's order.

Column: Data_Sheet_1.pdf-0-s_no
Caption: The original contributions presented in the study are included in the article/**Supplementary material**  Click here for additional data file
Genes (8): KRT1 KRT10 KRT14 KRT3 KRT4 KRT5 KRT7 KRT9
